Paper: PMC12501291
Gene lists read by software from the paper's tables and supplementary files (Rummagene). Names were converted to human gene symbols, whatever the organism studied; row order is not kept.

Column: 41419_2025_8009_MOESM2_ESM.xlsx-Table_S5-Table_S5_The_primer_of_genes
Genes (12): AKT1 AKT2 AKT3 EPHA2 FSTL3 GAPDH HIF1A MMP1 MMP2 MMP3 MMP9 PIK3CA

Column: 41419_2025_8009_MOESM2_ESM.xlsx-Table_S7-Unnamed_2
Genes (760): A2M A4GALT ABCA1 ABI3BP ACKR1 ACTA2 ACTG2 ADAM12 ADAM19 ADAM33 ADAMTS1 ADAMTS10 ADAMTS12 ADAMTS14 ADAMTS2 ADAMTS4 ADAMTS5 ADAMTS7 ADAMTSL4 ADARB1 ADGRA2 ADGRF5 ADGRL4 ADPRH AEBP1 AFAP1L1 AKAP12 AKT3 ALDH1A3 ALPL AMOTL1 ANGPTL2 ANKRD65 ANOS1 ANTXR1 ANXA5 ANXA6 AOC3 AOX1 AP1S2 APBA2 APBB1 APLNR AQP1 ARHGAP23 ARHGAP31 ARHGEF17 ARL4C ARMCX1 ARMCX2 ARSB ARSI ASB2 ASPN ATP2B4 ATP8B2 AXL BASP1 BCAT1 BCL6 BCL6B BEX4 BGN BICC1 BMERB1 BMP6 BMP8A BNC2 BOC BTBD19 C11orf96 C14orf132 C1QTNF3 C1QTNF6 C1R C1S C1orf216 C1orf54 C3 C3orf80 C4A C4B C7 CACNA1H CACNA2D1 CADM1 CALCRL CALD1 CALHM2 CALHM5 CALU CAP2 CAV1 CAV2 CAVIN1 CAVIN2 CAVIN3 CBX6 CCDC102A CCDC3 CCDC8 CCDC80 CCL2 CCL21 CCN1 CCN2 CCN4 CD109 CD248 CD34 CD36 CD93 CDH11 CDH5 CDK14 CDKN2B CEP170 CERCAM CFH CFL2 CHN1 CHRDL1 CHRDL2 CHRNA3 CHST1 CHST15 CHST3 CHSY1 CHSY3 CILP CLDN5 CLEC11A CLEC14A CLEC5A CLIC4 CLIP3 CLIP4 CLMP CMTM3 CNN1 CNRIP1 CNTNAP1 COL10A1 COL11A1 COL12A1 COL14A1 COL15A1 COL16A1 COL18A1 COL1A1 COL1A2 COL3A1 COL4A1 COL4A2 COL5A1 COL5A2 COL5A3 COL6A1 COL6A2 COL6A3 COL8A1 COL8A2 COLEC12 COMP COPZ2 COX7A1 CPED1 CPQ CPXM1 CPXM2 CRIP2 CRISPLD1 CRISPLD2 CRMP1 CRYAB CSDC2 CSGALNACT2 CSPG4 CSRP2 CTHRC1 CTSF CTSK CXCL12 CYBRD1 CYGB CYLD CYP1B1 CYP7B1 CYS1 CYTL1 CYYR1 DACT1 DACT3 DBN1 DCHS1 DCLK2 DCN DDR2 DEGS1 DENND5A DEPP1 DES DIO2 DIP2C DKK2 DKK3 DLC1 DNAJB5 DOCK4 DOK5 DPT DPYSL3 DSE DTX3 DYSF EBF1 EBF4 ECM2 EDIL3 EDNRA EFEMP1 EFEMP2 EFHD1 EFS EGR2 EHD2 EHD3 EID1 ELK3 ELMO1 ELN EMCN EMILIN1 EML1 EMP3 ENG ENTPD1 EPHA3 ERG ESAM ETS1 EVC F13A1 F2R F2RL3 FABP4 FAM167B FAM180A FAM20C FAP FAT4 FBLN1 FBLN2 FBLN5 FBN1 FBXL7 FBXO32 FERMT2 FES FGD5 FGF7 FGFR1 FHL1 FHL3 FIBIN FILIP1L FKBP7 FLNA FLNC FLT1 FLT4 FMNL3 FN1 FNBP1 FNDC1 FNDC4 FOXF1 FOXS1 FPR1 FRMD6 FRY FST FSTL1 FSTL3 FXYD6 FYN FZD1 GABARAPL1 GADD45B GAS1 GAS7 GASK1B GEM GFPT2 GGT5 GJA1 GJA4 GJA5 GLI1 GLI2 GLIS2 GLT8D2 GNAI2 GNB4 GNG11 GPBAR1 GPC6 GPR161 GPR176 GPR68 GPRC5B GPSM1 GPX3 GPX7 GPX8 GREM1 GREM2 GSDME GUCY1A1 GUCY1B1 GYPC HAND2 HEG1 HEYL HIC1 HIP1 HLX HMCN1 HOMER3 HOPX HOXB2 HS3ST3A1 HSD11B1 HSD17B14 HSD17B6 HSPA12B HSPB7 HSPB8 HSPG2 HTRA1 HTRA3 HYCC1 IFFO1 IGFBP3 IGFBP5 IGFBP6 IGFBP7 IL1R1 INHBA INMT IRAG1 ISLR ISM1 ITGA1 ITGA11 ITGA5 ITGA7 ITGB1 ITGBL1 ITIH5 ITPRIP JAM2 JAM3 JAZF1 JCAD KANK2 KCNE4 KCNJ8 KCNMB1 KCTD12 KDR KIAA1755 KIF26B KIF3C KIFC3 KIRREL1 KLF9 KLHDC8B KLHL5 LAMA2 LAMA4 LAMB2 LAMC1 LAMP5 LATS2 LAYN LBH LDOC1 LGALS1 LGI2 LHFPL6 LIMS2 LIX1L LMCD1 LMO2 LMOD1 LOC728392 LOX LOXL1 LOXL2 LRRC15 LRRC17 LRRC32 LRRN2 LRRN4CL LSAMP LTBP1 LTBP2 LTBP3 LUM LYVE1 LZTS1 MAB21L2 MAF MAGEH1 MAN1C1 MAP1A MAP1B MAP4K4 MAP7D1 MARCO MATN3 MCAM MCC MCTP1 MDFIC MEDAG MEF2C MEIS1 MEIS2 MEIS3 MEOX1 MFAP2 MFAP4 MFAP5 MFGE8 MGP MITF MLLT11 MMP14 MMP19 MMP2 MMP9 MMRN1 MMRN2 MN1 MOXD1 MPDZ MRAS MRC2 MRGPRF MSC MSN MSRB3 MXRA5 MXRA7 MXRA8 MYCT1 MYH10 MYH11 MYL9 MYLK MYO5A MYOCD NAP1L3 NAV1 NDN NEXN NGFR NIBAN1 NID1 NID2 NKX3-2 NLGN2 NNMT NOTCH2 NOTCH3 NOX4 NPTXR NR2F2 NR3C1 NRP1 NRP2 NTM NTN1 NUAK1 NUMBL NXN OGN OLFM1 OLFML1 OLFML2A OLFML2B OLFML3 OLR1 OSMR P2RY14 P3H1 P4HA3 PALLD PALM PALM2AKAP2 PAMR1 PAPLN PBX3 PCDH12 PCDH17 PCDH18 PCDH7 PCDHGC3 PCOLCE PCSK5 PDE1A PDE5A PDGFB PDGFC PDGFRA PDGFRB PDGFRL PDLIM3 PDLIM4 PDLIM7 PDPN PEA15 PECAM1 PHLDB1 PHLDB2 PKD2 PLAC9 PLAT PLAU PLEKHG2 PLEKHO1 PLN PLPP4 PLPPR2 PLVAP PLXDC2 PLXND1 PMP22 PNMA1 PNMA8A PODN PODNL1 POGLUT2 POPDC2 POSTN PPP1R18 PPP1R3C PRELP PRICKLE2 PRKD1 PRKG1 PRR16 PRRX1 PTGER3 PTGIS PTGS1 PTN PTPN14 PTPRM PXDC1 PXDN QKI RAB23 RAB31 RAB34 RAB3IL1 RAB7B RAI14 RAMP2 RAMP3 RARB RARRES2 RASIP1 RASL12 RASSF8 RBMS1 RBPMS2 RCAN2 RCN3 RDX RECQL RERG RFLNB RFTN1 RGL1 RGMA RGS2 RGS4 RHOJ RHOQ RIMKLB RNASE2 RNF144A ROBO1 ROBO4 ROR2 RSPO3 RTL8B RUNX2 RUSC2 S1PR1 S1PR3 SAMD11 SAMD4A SCARA3 SCARF2 SCG2 SDC2 SELE SELENOM SELP SEMA3G SEMA6B SEMA7A SERPINE1 SERPINF1 SERPING1 SERPINH1 SFRP1 SFRP2 SFRP4 SGCA SGCD SGCE SH2D3C SH3BP5 SH3PXD2B SH3RF3 SHANK3 SHISA2 SHISA4 SIRPA SLC12A4 SLC16A2 SLC22A17 SLC24A3 SLC2A3 SLFN11 SLFN12 SLIT2 SLIT3 SMARCA1 SMIM10 SNAI2 SORBS1 SORCS2 SOX7 SPARC SPARCL1 SPART SPHK1 SPOCK1 SPON2 SPSB1 SRPX SSC5D SSPN ST6GALNAC5 STC1 STOM STON1 SULF1 SVEP1 SVIL SYDE1 SYNC SYNDIG1 SYNM SYNPO SYNPO2 SYT11 TAFA5 TAGLN TBC1D9 TCEAL3 TCEAL7 TCF21 TCF4 TEK TENM3 TENM4 TGFB1 TGFB1I1 TGFB3 TGFBR1 THBD THBS1 THBS2 THBS4 THY1 TIE1 TIMP1 TIMP2 TIMP3 TMEM119 TMEM200B TMEM204 TMEM45A TMEM47 TNC TNFAIP6 TNFSF12 TNFSF4 TNS1 TNS2 TNS3 TPM2 TPST1 TREM1 TRPV4 TSC22D3 TSHZ2 TSHZ3 TSPAN11 TSPAN18 TSPAN2 TSPAN4 TSPYL5 TTC28 TTC7B TTYH2 TUBA1A TUBB6 TUSC3 TWIST1 TWIST2 UBE2E2 UBTD1 UCHL1 UNC5B VASH1 VASN VAT1 VCAM1 VCAN VCL VEGFC VGLL3 VIM VSTM4 VWF WNT2 WNT9A WWC2 WWTR1 ZBTB47 ZCCHC24 ZEB1 ZEB2 ZFPM2 ZNF281 ZNF331 ZNF362 ZNF467 ZNF469 ZNF512B ZNF521 ZNF532

Column: 41419_2025_8009_MOESM2_ESM.xlsx-Table_S8-Unnamed_2
Genes (153): ACTA2 ADAMTS5 ALDH1A3 AP1S2 ARHGEF17 ARL4C ARMCX2 AXL BCAT1 BCL6 BGN BNC2 BTBD19 C11orf96 C3orf80 CACNA2D1 CALD1 CAV1 CAV2 CD36 CD93 CERCAM CHST15 CHSY3 CLEC11A CLIC4 CLMP CMTM3 COL4A1 COL8A2 COLEC12 COMP CPQ CRIP2 CRISPLD1 CRISPLD2 CSGALNACT2 CYBRD1 CYP1B1 CYS1 DBN1 DDR2 DENND5A DIP2C EBF4 EFEMP2 EGR2 ELK3 F13A1 FABP4 FBN1 FBXL7 FERMT2 FES FHL3 FOXS1 FRMD6 FSTL3 GADD45B GAS1 GEM GJA1 GPRC5B GPSM1 GPX3 HEG1 HEYL HLX HMCN1 HOXB2 IGFBP3 IGFBP6 IGFBP7 IL1R1 ISM1 ITGA5 ITGBL1 KCNE4 KCNJ8 KIFC3 LAMB2 LAMC1 LAMP5 LDOC1 LIX1L LRRN2 LTBP1 LZTS1 MAP1B MAP7D1 MCAM MCC MEIS1 MEIS2 MLLT11 MMP14 MPDZ MRC2 MXRA7 MXRA8 NAP1L3 NOTCH3 NUMBL NXN OSMR PBX3 PCSK5 PDGFC PEA15 PLEKHG2 PLXND1 PNMA1 POSTN PRICKLE2 PTPN14 PXDC1 PXDN QKI RAB3IL1 RCN3 RIMKLB S1PR3 SCG2 SERPINE1 SERPINH1 SFRP2 SHANK3 SLC2A3 SRPX STOM STON1 SYNDIG1 TENM4 TGFB3 THBS1 TMEM45A TPM2 TRPV4 TSHZ3 TTC7B TUBB6 UBTD1 UCHL1 UNC5B VAT1 VEGFC VGLL3 VIM WWTR1 ZFPM2 ZNF362 ZNF467 ZNF532
